Source: Rummagene, which extracts columns of genes from supplementary tables. Genes are given as human symbols even where the study used another organism, and not in the table's order.

Genes (48): ACHE ADORA1 ADRA1A ADRA1B ADRA1D ADRA2B ADRA2C ADRB2 AKT1 ANK3 APOB BCL2 CASP3 CASP8 CASP9 CAT CCND1 CETP CHRM2 CYP1A2 CYP3A4 DPP4 DRD2 F10 F7 HMOX1 ICAM1 IFNG IL1B KCNH2 MAOB MAPK1 MMP1 MMP2 NFKBIA NOS2 NOS3 NR1I2 NR3C2 PPARG PRKCA PTGS1 PTGS2 SCN5A SOD1 TNF VEGFA XDH
Column: CMMM2022-4525873.pdf-9-Name

Genes (48): ABCA1 ADRA2A ADRB1 AGXT2 ALB APOE APP ATP1A2 AVP CACNA1D CACNA1S CACNA2D1 CASP1 CCL2 CD40LG CDKN1A COL1A1 COL1A2 COL3A1 CRP CTNNB1 CXCL8 CYP1A1 CYP2B6 CYP2E1 EGFR F3 GJA1 HIF1A IL10 IL2 IL6 LEP MMP9 MTR MYC PLAT PON1 PPARA RNASE1 RNF207 RYR3 SELE STAT1 TGFB1 TP53 VCAM1 VKORC1
Column: CMMM2022-4525873.pdf-9-Name_1

Genes (48): GAA GJA5 HADHA HSPA5 HSPB1 HTT IGF1 IKBKB KCNA2 KCNA3 KCNA5 KCNC1 KCND2 KCND3 KCNE5 KCNIP2 KCNK2 KCNQ1 MAOA MAP2K4 MMP3 MYBPC3 NFE2L2 NKX2-1 NPPA PCNA PECAM1 PLG POLG PRODH RAF1 SCN10A SELP SERPINE1 SLC19A2 SLC22A6 SLC25A4 SOD2 SPP1 TERT TFAP2B TH THBD TLR4 TNFRSF1A TNNC1 TNNI2 TNNI3
Column: CMMM2022-4525873.pdf-9-Name_2

Genes (5): APOH APRT CAV1 CAV3 CD36
Column: CMMM2022-4525873.pdf-10-Name

Genes (5): DLD EDN1 FAS FOS FXN
Column: CMMM2022-4525873.pdf-10-Name_1

Genes (27): AKT1 ALB APP CASP3 CAT CCL2 CXCL8 EDN1 EGFR FOS HMOX1 ICAM1 IGF1 IL10 IL1B IL6 LEP MAPK1 MMP2 MMP9 MYC NOS3 PTGS2 TLR4 TNF TP53 VEGFA
Column: CMMM2022-4525873.pdf-12-CRP

Paper: PMC9203184
